Gene lists read by software from the paper's tables and supplementary files (Rummagene). Names were converted to human gene symbols, whatever the organism studied; row order is not kept.

Genes (6): EEF1A2 NAA50 PLK4 SLC4A1 TFF2 UBXN11
Column: Table_2.docx-0-Abbreviations_1
Caption: Click here for additional data file

Paper: PMC9470114
